Source: Rummagene, which extracts columns of genes from supplementary tables. Genes are given as human symbols even where the study used another organism, and not in the table's order.

Genes (241): ABI3, ACE2, AIM2, AKR1C2, ANGPT1, APOBEC3C, AQP3, ARHGAP6, ATP6V0B, ATRX, AZU1, B3GALT1, B3GAT3, BAIAP2, BATF, BGLAP, BIK, BIRC5, BLM, BMP2, BPI, BRCA2, BST2, BUB3, C1QBP, C3AR1, C8A, CACNG7, CCL13, CCL2, CCL7, CCND1, CCNE2, CCR10, CD180, CDC20, CDC7, CDK5R2, CENPF, CHEK2, CHL1, CHST4, CLDN6, CLEC7A, CLIP3, CLN6, CNGA4, CNTN5, CPLX1, CRABP2, CTSS, CX3CL1, CXCL11, CXCL12, CXCL2, DCBLD2, DCLK1, DCSTAMP, DDX60, DLGAP5, DNMT1, DOCK8, DRGX, E2F1, EDNRA, EGR1, ELOVL6, EMILIN1, ENPP3, ERCC1, ESPL1, FCER1G, FCGR3A, FCN3, FKBP1A, FLRT3, FLT1, FLT3, FMN1, FRMPD4, GATA2, GBA1, GLI3, GPNMB, GPR68, H2BC11, H3C13, H3C14, H3C8, HAS2, HIPK2, HLA-DPB1, HLA-E, HMSD, HNRNPD, HOXB13, HPGD, HSP90AA1, ICAM1, IFIH1, IFITM1, IFNA1, IKBIP, IL17RA, IL4R, ILDR2, IRAK2, IRF1, IRF3, IRS1, IRS2, ITGB3, ITGB6, KCNA2, KCNJ11, KITLG, KRT16, LACC1, LGALS3, LRRK2, LSM10, MAD2L1, MAFB, MAP1B, MAP2K6, MDK, MME, MMP14, MMP2, MRPL28, MRPL32, MYADM, MYB, MYD88, NBN, NCAM1, NEK2, NETO2, NLGN1, NOTCH1, NPTX1, NRP1, NTRK1, OAS1, OR2F2, OR52D1, OR52I1, OR5AU1, OSTN, P2RY4, PAK3, PAX6, PCDHA4, PCDHA5, PCDHGC5, PDE4D, PDGFD, PDPN, PECAM1, PF4, PHLDA2, PLA2G3, PLA2G4A, PLEK, PLPP3, PLSCR1, POLB, POLQ, PPARGC1B, PPIF, PRDM1, PRDM16, PRKACA, PRKCB, PRLR, PROX1, PTN, PTPN22, PTPRO, RACGAP1, RAET1E, RARG, RASAL3, RASGEF1B, RECQL, RHOH, RHOU, ROBO1, ROBO4, RPS7, S1PR3, SAMHD1, SCNN1B, SDK2, SEMA3G, SEMA4B, SEMA4F, SEMA6B, SEMA6D, SFRP1, SH2D1B, SH3GL2, SLC15A3, SLC27A2, SLIT2, SMYD3, SOX9, SPHK1, SPRED3, SPTA1, STMN1, STX1A, STXBP1, SYNCRIP, SYT4, SYT7, TANC2, TAP2, TICAM2, TLR1, TLR3, TMOD1, TNFAIP3, TNFRSF11A, TNFSF18, TRAPPC12, TREM2, TREML4, TRPV4, TSPYL2, TTK, TUBB3, TYRO3, UBQLN2, UTP18, WDR62, WNT10A, WNT5A, ZDHHC15, ZDHHC9, ZNF365
Column: NIHMS2045162-supplement-Supplementary_Table_2.xls-GO_MSC-KSvsMSC-KSHVKS_Long-Unnamed_29

Genes (244): ACE2, ADD2, ADGRE2, ADTRP, APOBEC3F, APOBEC3G, APOD, ARHGAP42, ARHGAP6, ATN1, ATP8A2, B3GAT3, BAIAP2, BATF, BCL7C, BID, BUB1, C7, C8A, CACNG7, CAMK4, CARD16, CCDC141, CCL13, CCL2, CCL7, CCNB1, CD109, CD177, CDC20, CDC25C, CDK5R2, CERK, CHMP3, CIB1, CITED1, CRTAM, CSF2, CTSC, CTSL, CTSS, CTTNBP2, CX3CL1, CXCL12, CXCL2, DCLRE1B, DDX11, DDX60, DLGAP5, DMBT1, DNAI3, DTNBP1, DTYMK, DUOX2, EBF2, EDNRB, EEF2K, EGR1, EIF2AK4, ENAM, EPHA4, EPHB1, ERBB4, EYA1, F10, FAM162A, FBP1, FCN3, FLRT3, FLT1, FYCO1, GALNT3, GDF10, GLI3, GLMP, GPM6A, GPNMB, GPSM2, GPX1, H2BC13, H3C13, H3C14, H3C8, H4C13, HCN1, HFE, HIF1A, HLA-B, HLA-DOA, HLA-DPB1, HLA-F, HORMAD1, HYAL2, ICAM1, IFIH1, IL37, ILDR2, IRAK2, IRF1, IRS1, ISG15, ITGAM, ITGB3, KDR, KIAA0319, KIF14, KITLG, KRT14, LACC1, LAPTM4B, LBP, LCP1, LPAR3, LY96, MAD2L1, MAP4K4, MCM6, MKKS, MMP2, MRPL41, MX1, MYD88, NAPEPLD, NCAPG, NEK2, NET1, NEURL1, NLGN1, NPC1, NRP1, NTN1, NUF2, OAS3, ONECUT2, OR10A6, OR10G4, OR2F2, OR2W3, OR5AU1, PAK3, PCBP2, PCDH9, PCDHGC5, PCLO, PDGFD, PDPN, PF4, PLA2G3, PLK4, PLSCR1, PML, PNP, POLB, POU5F1, PRG2, PRKAR2B, PRKCB, PRKCG, PROS1, PTH, PTHLH, PTN, PTPRD, PTPRO, PTTG1, PYCARD, RAB13, RAB3A, RAB7A, RAB7B, RACK1, RAD54L, RECQL, RELN, RET, RFFL, RHOH, RHOJ, RMI2, ROBO1, RPF2, RRS1, S100A13, S100A14, SAMHD1, SDC1, SDK2, SEH1L, SEMA3G, SEMA4B, SEMA7A, SERINC5, SERPINB12, SLC24A4, SLIT2, SMOC1, SNX16, SOCS1, SOX6, SPC25, SPRED2, SPTA1, SRD5A2, SRPX2, STAR, STN1, TACC1, TAP1, TEX14, TFAP4, TGFB3, TGFBR2, TH, THSD4, TICAM2, TLR1, TLR3, TMEM98, TNFAIP6, TNFRSF11A, TNFSF18, TNIK, TOP2A, TOX, TREM2, TRIM46, TRPV2, TRUB2, TYRO3, USP18, UTP20, VAV1, VMA22, WIZ, WNT5A, WNT9B, XRCC5, ZBP1, ZDHHC15, ZFP36L1, ZFPM2, ZNF365, ZNHIT1, ZWINT
Column: NIHMS2045162-supplement-Supplementary_Table_2.xls-GO_MSC-KSvsMSC-KSHVKS_Long-Unnamed_30

Genes (241): ABCA12, ACE2, ACOT12, ACTG2, ADAMTS18, ADGRE2, APOBEC3B, APOD, ATP6V0B, ATP8A2, AURKB, B2M, BAIAP2, BATF, BCL7C, BGLAP, BIRC5, BMP2, BMP4, BST2, C8B, CACNG7, CAMK2B, CAPZA3, CARD16, CASP3, CCL13, CCL2, CCNE2, CD180, CD300H, CDCA8, CDHR3, CDIP1, CENPA, CENPE, CENPF, CFI, CHEK2, CHST4, CITED1, CLEC7A, CNTNAP1, CRLF2, CRTAM, CTHRC1, CTSB, CTSC, CX3CL1, CXCL12, CXCL2, CYP1B1, DDX11, DDX60, DGKG, DLG4, DOCK10, DOCK8, EDNRB, EGR1, EIF3A, EPHA4, EPHA7, EPHB1, ERBB4, FBXL13, FCGR3A, FLRT2, FLRT3, FLT3, FMO1, FRMD5, FRZB, GBA3, GCLM, GDAP1, GINS3, GLB1, GLI3, GPR37, GPRASP3, H1-5, H2BC13, H3C11, H3C14, HAS2, HECW1, HELB, HJURP, HLA-C, HLA-DOA, HLA-DPB1, HLA-F, HMCN1, HMOX1, HYAL2, ID1, IFIH1, IFIT3, IL15RA, IL27RA, INO80D, IQSEC3, IRF1, IRS1, ISG15, ITGB3, ITGB6, KCND2, KDR, KIF22, KIF4A, KITLG, KLRB1, KLRC3, KNL1, LAMA1, LBP, LCMT1, LGALS3, LIMK1, LYPD1, MAP1A, MAP2K6, MAP9, MAVS, MID1IP1, MILR1, MME, MMP14, MMP8, MRPL15, MRPL28, MX1, MYD88, NBN, NEK2, NR2F2, NRP1, NRROS, NT5E, NTRK1, NUDT16, NUF2, OAS1, OR10A6, OR11L1, OR2H2, OR2W3, OR52I1, OSR1, P2RY8, PAK3, PCDHGC5, PCNA, PECAM1, PKP2, PLA2G4A, PLA2G5, PLS1, PLSCR1, POU5F1, PPIB, PRRX1, PRXL2A, PTGER3, PTN, PTPN22, PTPRD, PTPRO, PTPRZ1, PYCARD, RAB34, RASAL3, RELN, RGS2, RHOH, RHOJ, RIGI, RNF125, ROBO1, RPA3, RPS16, SCG2, SEMA3D, SEMA3E, SEMA4B, SEMA7A, SERPINA1, SFRP1, SH2D1B, SHANK1, SLC1A3, SLC4A8, SLIT2, SMARCA4, SOCS1, SOSTDC1, SPC24, SPHK1, SPRED1, SPRED2, SPTA1, ST18, ST6GALNAC4, STX1B, STX3, STXBP1, STXBP4, STXBP5L, SUB1, SWAP70, SYT4, TAP2, TFRC, TGFB1, TGFB3, TIMP1, TLR3, TNFAIP3, TNFAIP6, TNFRSF11A, TNFSF18, TOX, TREM1, TREM2, TRIM21, TRIM46, TRO, TTL, TUBB3, TYRO3, UNC5A, VEGFC, VEPH1, WLS, ZBTB20, ZDHHC15, ZIC1, ZMPSTE24, ZWILCH
Column: NIHMS2045162-supplement-Supplementary_Table_2.xls-GO_MSC-KSvsMSC-KSHVKS_Long-Unnamed_31

Genes (241): ADAMTS14, ADGRE2, ADRB2, AIM2, APOBEC3B, APOBEC3H, APP, AQP3, ARHGEF3, ATP1B3, B2M, BAIAP2, BID, BMP2, BMP4, BOD1, BRCA2, BUB1, BUB3, C7, C8B, CADPS2, CAPZB, CARD16, CCL13, CCL2, CCL8, CCNB1, CCR9, CD300A, CDC20, CDC25A, CDK4, CDK5R2, CENPE, CENPF, CHEK2, CHL1, CHST11, CLEC7A, CLN6, CRACD, CRHBP, CRTAM, CSF2, CSRP3, CTNND2, CTSB, CTSL, CX3CL1, CXCL11, CXCL12, CYP19A1, DAPK2, DOCK10, DOCK8, DTNBP1, E2F1, EDNRA, EDNRB, EEF1A2, EIF2AK4, EIF3D, EML1, ENPP2, EPHA4, EPHA7, EPHB1, EXO1, EXOSC4, F8A2, FABP5, FANCM, FGF20, FLRT3, FMN1, FMO3, FSD1, FXN, GADD45G, GBA1, GBP2, GBP7, GLI3, GMNC, GNG4, GPNMB, GPRASP3, GPX1, GRM8, GRN, GSTM4, GZMB, H3C10, H3C11, H3C8, HAS2, HECW2, HJURP, HLA-DOA, HLA-F, HLA-G, HS3ST3A1, HSPA5, HSPA8, HYAL2, ID1, IFI16, IFIH1, IL12A, IL12RB1, IL1RN, IL21R, ILDR2, IQSEC3, IRAK2, IRF1, ITGB3, ITGB8, KCNA2, KDR, KIAA0319, KITLG, KMO, KRT7, LACC1, LAMA1, LBP, LGALS3, LIMK1, LPAR1, LPAR3, LRRK2, LURAP1, MAP1B, MAP2K6, MAPK10, MCM4, MILR1, MMP8, MPO, MRPL41, MRPL43, MX1, MYOD1, NKG7, NKX6-1, NMI, NRP1, NTRK1, NTSR1, NUF2, OAS3, OR2H2, OR4F29, OR52I1, OR56B4, OR5AU1, P2RY6, PAK3, PAX6, PCDHA8, PCDHGC5, PDPN, PF4, PIK3C2G, PLA2G4A, PLA2G5, PLEKHA4, PLK1, PLSCR1, PRKACA, PRKCQ, PTN, PTPRZ1, RAB7B, RAC2, RAD51, RAET1E, RANBP3L, RASAL3, RBPJ, RELB, RELN, RFC3, RGS2, RIGI, RMDN1, RNF125, ROBO1, RPS27L, RSPO3, RTN4RL1, RTP4, S100A14, SACK1D, SCARB2, SCG2, SCNN1B, SEC22B, SEMA6D, SFR1, SFRP1, SHISA7, SLC15A3, SLIT2, SMARCA4, SOD2, SOX6, SPRY4, ST3GAL5, STN1, STX3, SUB1, SV2A, TAFA3, TANC2, TAP1, TBC1D4, TBXA2R, TGFB3, TICAM2, TIPE3, TLR6, TNFAIP6, TNFRSF11A, TNFRSF19, TNFSF18, TREM2, TRIM46, TRIM71, TRMT2B, VAV1, VPREB3, WNT5A, WWTR1, ZBP1, ZBTB20, ZFP36L1, ZNF296, ZWILCH
Column: NIHMS2045162-supplement-Supplementary_Table_2.xls-GO_MSC-KSvsMSC-KSHVKS_Long-Unnamed_32

Genes (226): ABCA12, ACOD1, ACP5, ACSM3, ADAMTS5, AIM2, ANK3, APOBEC3F, ARHGAP18, ARHGAP29, ARMCX5-GPRASP2, ATAD5, ATIC, AURKA, B2M, B4GALT6, BAIAP2, BATF, BCL11B, BMP2, BTN3A2, BUB1, BUB3, CACNA1F, CAMK2B, CCDC85B, CCL2, CCL8, CCND1, CCR1, CCT4, CD300H, CDCA5, CDCA8, CDK1, CENPK, CHAMP1, CHEK2, CLEC7A, CLNK, CPLX1, CRABP2, CTSB, CX3CL1, CXCL10, CXCL11, CXCL2, DCAF13, DDX60, DGKB, DUOX2, DUOXA1, E2F1, E2F8, EDNRB, EEF1A2, EEF2K, EMB, EMP2, ENDOG, ENPP3, EPGN, EPHA7, EPHB1, ESPL1, EXO1, F11, F8A2, FAT2, FBXO27, FBXO39, FCN3, FGF20, FHOD3, FLII, FLT1, FLT3, FLT4, GBP2, GINS2, GINS4, GLI3, GPX1, GRM8, GSPT1, H2AX, H2BC13, H3C10, H3C8, H4C6, HFE, HIF1A, HLA-B, HLA-C, HLA-DQA2, HS3ST3A1, HSP90AA1, HSPA5, HYAL2, ICAM1, ID1, IL21R, IQSEC2, IRAK3, IRF1, ISG15, ITGAM, ITGB3, ITPKA, KAT2B, KIF4A, KLF1, KMO, LGALS3, LIMK1, LPAR3, MAFB, MBL2, MDFIC, MDK, MMP14, MRPL15, MRPS18B, MTAP, MYD88, NAF1, NAGLU, NBN, NEK2, NKX6-1, NMI, NOTCH1, NRP1, NTRK1, NUP62, OAS1, ODAM, OR2S2, OR56B4, OR5AU1, PAK3, PARP1, PAX6, PCDH17, PDE4B, PECAM1, PF4, PIK3R1, PKLR, PLA2G3, PLA2G5, PMAIP1, POLE4, POU2F2, POU2F3, PPARGC1A, PRDM1, PRKAR2B, PRKCG, PRKG1, PSME2, PTGER3, PTH, PTN, PYCARD, RAB3A, RAB7A, RAB8B, RASAL3, RBPJ, RELN, RHOH, ROBO1, ROBO4, RPL34, SEMA3E, SEMA6B, SEMA7A, SERPIND1, SERPING1, SFRP1, SH2D1B, SIX6, SLIT2, SOCS1, SOD2, SOX11, SOX9, SPDL1, SPTA1, SRPX2, STX1A, SVIL, SYNDIG1, SYT4, TAS2R30, TBXA2R, TFRC, TGFB1, TICAM2, TIMP4, TLR3, TMEM98, TNFAIP3, TNFAIP6, TNFRSF11A, TNFRSF21, TNFSF18, TOP1MT, TOP2A, TPX2, TREM1, TREM2, TREML4, TRIM46, TRIOBP, TRIP13, TTL, TYRO3, UNC13C, VSNL1, WNT5A, XRCC5, ZNF365, ZWILCH, ZWINT
Column: NIHMS2045162-supplement-Supplementary_Table_2.xls-GO_MSC-KSvsMSC-KSHVKS_Long-Unnamed_33

Genes (238): ABRAXAS1, ACKR2, ACP5, ADGRE2, ADGRF5, ADRB2, ANAPC15, APOBEC3G, APOBEC3H, ARHGEF3, ARRB1, ASPA, ASPH, ATG3, AURKB, AZU1, B2M, B3GAT3, BAG2, BAMBI, BCL3, BIRC5, BRINP1, BTN3A2, BUB3, C7, CACNG7, CAMK1, CAMK4, CARD16, CASP2, CCL13, CCL2, CCL20, CCL8, CCNB1, CCND1, CD83, CD9, CD96, CENPE, CENPF, CENPX, CFI, CHL1, CHST11, CIDEB, CKAP2, CLCF1, CRABP2, CRTAM, CXCL10, CXCL11, CXCL12, DACH1, DCSTAMP, DDX10, DOCK8, E2F7, EDA2R, EGR1, ELK1, EPHA4, EPHB1, EPHB2, ERBB4, F2RL3, FAIM2, FANCM, FBP1, FCN3, FGF20, FKBP1A, FURIN, GLI3, GPR20, GPR68, GPRASP3, H2AC25, H2AX, H2BC13, H2BC6, HLA-A, HLA-B, HLA-DPB1, HLA-E, HLA-G, HMOX1, HNRNPU, HSPA8, HYAL2, IFNA13, IFNE, IL12A, IL1R1, IL4I1, IL4R, INO80D, ISG15, ITGA3, ITGA4, ITGAM, ITGB6, ITM2A, KDR, KIAA1755, KIF2C, KIT, KITLG, KLRB1, KLRC3, LBP, LGALS3, LIG1, LIMK1, LPAR3, LRP8, LRRK2, MAFB, MAP1B, MAP2K6, MAPK10, MBL2, MCM2, MCM8, MDK, MGP, MILR1, MMP17, MMP2, MMP8, MRPL3, MRPL43, MT1E, MTSS1, MUC1, MYD88, NCAPG, NDC80, NECTIN1, NKD1, NKG7, NLGN4X, NOX4, NPM1, NR2F2, NRP1, NTRK1, NTRK2, NUF2, OAS1, OAS2, OR2S2, OR52W1, PAK3, PAX6, PCDH17, PCDHGA11, PCLO, PCSK1N, PDE4B, PDPN, PHEX, PLA2G3, PLA2G5, PMEPA1, PQBP1, PRDM16, PRDX1, PRIM2, PRKCG, PRKG1, PRRX1, PTHLH, PTPRU, PTPRZ1, PYCARD, RAET1E, RARG, RASAL3, RHOH, RIMS2, ROBO1, RPL8, RTN4RL1, SAMHD1, SCNN1B, SEH1L, SEMA3E, SEMA3G, SH2B3, SH3GL2, SIX6, SKA1, SLC15A3, SOX9, SPHK1, SPTA1, SRPX2, SSX2IP, STMN1, STXBP1, SYT7, TAPBP, TAS2R1, TAS2R30, TBX5, TBXA2R, TENM4, TERF2, TEX14, TGFB3, TH, TICAM2, TIPE3, TLR3, TMEM106A, TMEM98, TNFAIP3, TNFAIP6, TNFRSF11A, TNFSF18, TREM1, TREM2, TRIM46, TRIOBP, TRPV2, TXK, VEGFB, VEGFC, VPS18, WNT5A, WNT9B, XRCC5, XRCC6, ZBP1, ZNF296, ZWINT
Column: NIHMS2045162-supplement-Supplementary_Table_2.xls-GO_MSC-KSvsMSC-KSHVKS_Long-Unnamed_34

Genes (235): ACE2, ACKR2, ACOD1, ADAMTS1, ADAMTS18, ADGRF5, ADGRG1, ADRB2, AIDA, AKR1B15, AKR1C4, ALDH1A3, ANGPT1, APOBEC3C, APOBEC3H, ARHGAP22, ARRB2, ASAP1, ASB2, ASPH, ATP8A2, AZU1, BAG6, BATF, BCL2L1, BDKRB1, BST2, C2, CACNG7, CAMK4, CARD16, CASK, CCDC88C, CCL2, CCL20, CCR1, CCT7, CD177, CD300H, CD9, CDC25C, CDC26, CDCA5, CDH10, CDK1, CDK5R2, CENPF, CENPH, CENPX, CFI, CHAMP1, CHMP5, CHST2, CLCF1, CREB3L1, CRHBP, CRLF2, CRTAM, CX3CL1, CXCL14, CXCL2, CYFIP2, DAPK2, DBF4, DCLK1, DDX60, DHX36, DLG4, DMP1, DOCK8, EDNRA, EGR1, ENAM, EPG5, EPHA4, EPHA7, EPHB1, EPHB2, ERBB4, F2RL3, FEN1, FLRT3, GADD45GIP1, GCNT2, GINS2, GLI3, GPR68, GPRASP3, GZMB, H2BC11, HCRT, HELLS, HIF1A, HIPK2, HPRT1, ID1, IFIH1, IFNA13, IL1R1, ILDR2, IRAK2, IRAK3, KDR, KIF14, LBP, LDOC1, LGALS3, LGR6, LMOD2, LOXL3, LPAR1, LPAR3, MAD1L1, MAP2K6, MBL2, MDK, MRPS18B, MYOD1, NDC80, NDRG4, NECTIN1, NEDD4L, NKG7, NKX6-1, NLGN4X, NPC1, NRP1, NTRK1, OAS1, OAS2, OGN, OR10A6, OR13C4, OR1L8, OR52W1, OXCT1, PARP9, PAX6, PCBP1, PCNA, PDE4B, PDK4, PECAM1, PF4, PIK3R3, PLA2G1B, PLA2G5, PLAUR, PLPP3, PMEPA1, PML, POLB, POU3F2, PPIF, PRKCB, PRKCG, PRNP, PRPF19, PSD3, PSME1, PSME2, PTPRU, PYCARD, RAB13, RAB7B, RANBP3L, RELB, RELN, RERG, RHOH, RIGI, RNF125, RPS15, RPS7, RTN4RL2, SAMHD1, SCG2, SEMA3D, SEMA3E, SEMA4B, SEMA6B, SEMA6D, SEMA7A, SH2B3, SKAP1, SLC24A4, SLFN11, SMARCA4, SOD2, SOX9, SPHK1, SPRED1, SPRY1, SSTR1, STARD8, STX1B, SUB1, SUCNR1, SYT7, TAP2, TAS2R1, TESPA1, TEX14, TFRC, TGFB1, TGFB3, TICAM2, TIPE3, TLR3, TLR6, TMPRSS2, TNFAIP3, TNFAIP6, TNFRSF19, TNFSF18, TOX, TPX2, TRAF3IP2, TREM1, TREM2, TRO, TTL, TUBG1, TYRO3, UBQLN2, VAT1, VMA22, WASF3, WDR36, WNT5A, WNT9B, ZFYVE28, ZMPSTE24, ZWILCH, ZWINT
Column: NIHMS2045162-supplement-Supplementary_Table_2.xls-GO_MSC-KSvsMSC-KSHVKS_Long-Unnamed_35

Genes (231): ABRAXAS1, ACE2, ADAMTS18, ADGRF5, ADGRL3, AIM2, ANAPC7, ANK3, APOBEC3G, APOL3, ASPA, B2M, BARHL1, BATF, BCL2L1, BRCA2, BRINP1, BST2, C2, CASK, CCDC141, CCL13, CCL2, CCL20, CCL8, CCNB1, CCND1, CD180, CD96, CDC26, CDHR3, CDK1, CENPK, CENPX, CHST11, CHST4, CIT, CITED1, CLNK, COL28A1, CRABP2, CRLF2, CRTAM, CTHRC1, CTNND2, CX3CL1, CXCL10, CYTH4, DDX1, DLGAP5, DMBT1, DOCK10, DOK6, EDNRA, EDNRB, EGR1, EGR2, EMB, EMP2, ENG, ENOX1, EPHA4, EPHA7, ERBB4, ESPL1, FAM162A, FANCD2, FBN2, FCN3, FLRT3, FLT1, FLT3, FMO1, FMO3, GAR1, GBA3, GBP2, GLI3, GRAMD4, GRM6, H2AC25, H3C11, HELLS, HFE, HIPK2, HJURP, HLA-C, HLA-DMA, HLA-DOA, HLA-DQA2, HLA-F, HLA-G, HTR7, HYAL2, ID1, IFNA1, IL17RA, IL1R1, IL37, ILDR2, IRAK2, IRF1, IRS2, ITGA4, ITGB3, ITGB8, KIF14, KIF2C, KITLG, KLRC3, LAMTOR1, LAMTOR5, LBP, LCMT1, LDOC1, LGALS3, LIMK1, LRP4, MAFB, MAN1A1, MAP2K6, MAP4K4, MAPKAPK3, MCIDAS, MME, MMP14, MMP8, MRPL3, MRPL45, MT1X, MYO3B, NCKAP5, NGEF, NKG7, NLGN4X, NOP10, NPC1, NRP1, NRROS, OAS2, OAS3, ONECUT2, OR10A6, OR13C4, OR2H2, OR52N2, OSR1, P2RY4, PABPC1, PAK3, PCBP2, PCLO, PECAM1, PF4, PLA2G3, PRDM1, PRKACA, PRKCB, PRNP, PXN, PYCARD, RAB11A, RAB7A, RAC2, RAPH1, RGS2, RHOH, RHOJ, RIGI, RIMS2, RND2, ROBO1, RTN4RL2, SACK1D, SAP130, SEMA3E, SEMA6D, SEMA7A, SGO1, SHISA7, SLC12A7, SLC15A3, SLC35F6, SMARCA4, SOCS1, SOD2, SOX4, SPDYE18, SPRED1, SPRY1, SSH2, ST6GALNAC4, STIL, STX1A, STXBP1, SYNDIG1, SYT4, SYT7, TANC2, TBXA2R, TEX14, TFPI2, TGFA, TGFB1, TGFB3, TICAM2, TLR1, TMEM229B, TNFAIP3, TNFSF18, TOP2A, TP63, TPX2, TREM2, TRERF1, TRPV4, TSPAN6, TSPYL2, TYMS, TYRO3, UTP20, WBP2, WFDC3, WLS, WNT5A, XDH, XRCC6, ZFP36L1, ZFPM2, ZMIZ1, ZP1
Column: NIHMS2045162-supplement-Supplementary_Table_2.xls-GO_MSC-KSvsMSC-KSHVKS_Long-Unnamed_36

Genes (221): AAK1, ABHD10, ADAMTS18, ADD2, ADGRE2, ADGRG1, AHI1, ALDH1A3, ANK3, APOBEC3B, APOL1, ARHGAP15, ARMCX5-GPRASP2, ATF1, B2M, BATF, BID, BIRC5, BLM, BRCA1, BTN3A2, BUB1B, CACNG8, CAMK2A, CAMK4, CBR1, CCL2, CCL20, CCL8, CCNE2, CCR1, CD300H, CDC20, CDC7, CDHR3, CDKN2A, CENPI, CKS1B, CLCF1, CLDN6, CLEC7A, CLNK, CLTC, CNTNAP1, CNTNAP2, CRABP2, CRTAM, CSF1, CSF2, CXCL12, CXCL2, CYP1B1, DCTN2, DDX60, DHX36, DMP1, DOCK8, DUSP5, EEF2K, EGR1, EIF3K, EIF5A, EMP2, EPHB1, EPHB2, ERBB4, F2RL3, FAIM2, FAM89B, FBN2, FLT3, FOXM1, FRZB, GADD45GIP1, GCNT2, GLI3, GNPTAB, GPER1, GPRASP3, H2BC10, H2BC6, H3C11, HIPK2, HLA-E, HLA-G, HNRNPC, HS3ST3A1, HSP90AA1, HYAL4, IFIH1, IL10RA, IL37, ILDR2, IRAK2, IRF1, ITGAM, ITGB3, ITPKA, JADE2, KCNMB2, KITLG, KLF1, KLHL22, KLRB1, KLRC3, LBP, LCMT1, LCP1, LGALS3, LIMK1, LPAR1, LPAR3, LRP4, LRRK2, MAD2L1, MAFB, MAP1A, MAP2K6, MAP4K4, MBL2, MBOAT7, MCM5, MDK, MILR1, MME, MRPS28, MUC1, MYO3B, NAF1, NAP1L5, NCAM2, NCAPG, NDRG4, NECTIN1, NEK6, NHEJ1, NOVA2, NOX5, NRP1, NTRK1, OR2C3, OR2F2, OR2H2, OR52N2, OR56B4, P2RY6, P3H3, PARP9, PATE4, PCDH17, PCDHB5, PCDHB6, PCDHGC5, PDE4B, PDPN, PF4, PFN2, PHEX, PLA2G4A, PLA2R1, PPIB, PRRX1, PYCARD, RAB34, RAB7B, RAC2, RAET1E, RASAL3, RELB, RET, RGMA, RIMS2, ROBO1, RORB, RPS16, RUVBL1, S100A14, SACK1D, SEMA3G, SEMA6D, SEMA7A, SFRP1, SH2B3, SKAP1, SLC25A6, SOCS1, SOX11, SPDL1, SPHK1, SPRY2, SRD5A2, STX1B, SUCNR1, SYNDIG1, TAPBP, TAPBPL, TGFB1, TGFBR3, TIMP1, TIPE3, TLR3, TMEM106A, TNFAIP3, TNFRSF11A, TNFRSF14, TNFSF18, TNIP3, TRAPPC12, TREM1, TREM2, TRPV2, TRPV4, TYMS, TYRO3, WNT5A, WNT9B, YBEY, ZBP1, ZFP36L1, ZMYND8, ZWINT
Column: NIHMS2045162-supplement-Supplementary_Table_2.xls-GO_MSC-KSvsMSC-KSHVKS_Long-Unnamed_37

Genes (220): ABCA12, ACP5, ADD2, ADGRL3, ADRB2, AEBP1, AKR1A1, AKR1C1, ALDH1A3, ALOX12B, AMD1, APOBEC3H, APOD, APP, ARID1A, ASPA, ATM, ATN1, ATP10B, AURKA, AZU1, B4GALT6, BCL10, BCL2L1, BMP4, BRCC3, CAMK2A, CAMK4, CASP1, CCL2, CCL8, CCNB1, CCND3, CDC20B, CDCA8, CDH10, CDK1, CENPF, CENPI, CHST4, CRB2, CRH, CRTAM, CSF1, CTSL, CX3CL1, DCLK1, DDX1, DGAT2, DGKG, DLG4, DOCK8, DSG1, DUOX2, ECSCR, EDA2R, EGFR, EIF2AK4, EIF5AL1, EMILIN1, EP300, EPHA4, EPHB1, EPHB2, ERCC1, ESR1, FAIM2, FCER1G, FEN1, FKBP1A, FLT3, FLT4, FOSL1, FRZB, FUT8, GATA2, GBP7, GINS3, GLI3, GPRASP3, GPSM2, GRP, H2BC11, H3C10, HAS2, HCRT, HECW2, HFE, HK2, HLA-B, HLA-DQA2, HLA-E, HLA-F, HNRNPD, HORMAD1, HSP90AA1, HSPD1, HYAL2, ICAM1, IFNA1, IL1R1, IL37, IRAK2, IRF1, ITGB3, ITGB8, ITM2A, ITPKA, JCHAIN, KDR, KIAA0319, KIF14, KITLG, KLRC3, LBP, LDOC1, LOXL3, LPAR1, LRP4, LRRK2, MAP2K6, MBL2, MCM2, MCM6, MCOLN2, MDK, MMD, MME, MMP2, MMP8, MRPL24, MRPL45, NDRG4, NEK6, NHP2, NKX6-1, NLGN2, NLRP11, NTRK1, NUDC, OAS1, OPCML, OR10A4, OR2C3, OR2H2, OR2S2, OR2W3, OR56B4, PAX6, PCDHB16, PCDHB5, PCDHB8, PDGFC, PDPN, PIM2, PLA2G3, PLA2G4A, PLD6, PNP, POLQ, PRDM1, PRDX2, PRG2, PRKCB, PRKG1, PROS1, PRPF19, PTTG2, PYCARD, RAB39A, RASGEF1B, RET, RHOH, RMI2, RNF125, RPL13A, RPL35, RTN4RL2, S100A13, S100A14, SAMSN1, SEMA3D, SEMA3G, SEMA6D, SFRP1, SH3BP1, SH3GL2, SHANK1, SHOX2, SOCS1, SOSTDC1, SOX4, SOX9, STUB1, SVIL, SWAP70, TAP2, TBX3, TBX5, TGFA, TLR1, TLR3, TMPRSS2, TMTC4, TNFAIP6, TNFRSF14, TNFSF18, TNIP3, TREM2, TRMT2B, TTK, TYMS, UBQLN2, VCP, VEGFB, VIM, WDR76, WNT5A, WWTR1, XRCC1
Column: NIHMS2045162-supplement-Supplementary_Table_2.xls-GO_MSC-KSvsMSC-KSHVKS_Long-Unnamed_38

Genes (223): ACOD1, ACSM5, ADAMTS20, ADH7, ADRB2, ADTRP, AIM2, AKR1B1, ALOX12B, APP, ARHGAP42, ARID1A, ATIC, ATRX, AURKB, B2M, BARHL1, BATF, BCL10, BCL7C, BLNK, BMP4, BTN3A2, BUB3, CACNB4, CANT1, CAPZB, CARD16, CCL2, CCND1, CCR1, CCR9, CD180, CD274, CD8A, CDCA5, CENPK, CHEK2, CHMP3, CLDN6, CNTNAP2, CPLX1, CRABP2, CRACD, CRB2, CRTAM, CSF1, CTNNA2, CTNND2, CTSC, CTSK, CX3CL1, CXCL2, CYP2C9, DAPK2, DCAF13, DDX60, DHRS9, EGFR, ENDOG, EPHA4, EPHA7, ERAP1, ERBB4, ESR1, EYA2, FBXO5, FCGR3A, FGF20, FPR2, FZD8, GAS2, GBA1, GLI3, GPR68, GPX1, H2BC12, H3C10, HELB, HIPK2, HLA-DMA, HLA-DQA2, HLA-F, HSPA8, IBSP, IFITM1, IFNA13, IFNE, IL10RA, IL1R1, IL4I1, ING2, IRAK2, IRAK3, IRF1, ITGAM, ITGB8, ITM2A, ITPKA, KDF1, KDR, KIF14, KIF15, KIF18B, KITLG, KL, KLRC3, LARS2, LBP, LDOC1, LRP4, LRP8, LRRK2, LURAP1, MBL2, MDK, MGME1, MILR1, MMP2, MRPS28, NDC80, NECTIN1, NGEF, NKX6-1, NLGN1, NMB, NMI, NPC1, NPM1, NR2F2, NTRK2, OR10A4, OR2K2, OR2S2, OR52W1, OR56B4, P2RY12, P2RY6, PBK, PCDHB16, PCDHB7, PCDHGC5, PDGFD, PDGFRA, PDPN, PF4, PHOSPHO1, PIK3R3, PLA2G3, PLA2G5, PLCL1, PLEK, PLK1, PMAIP1, POU3F2, PRPS2, PTN, PYCARD, RAB7A, RARG, RASA2, RASAL3, RBM47, RET, RFC2, RHNO1, RHOH, RIGI, RMDN1, RNF157, RPS14, RRS1, RUVBL1, SAMSN1, SCG2, SDC1, SEC22B, SEMA4B, SEMA7A, SERPINA1, SGO1, SH3BP1, SHANK1, SIGLEC15, SLC15A3, SOBP, SOCS1, SOX11, SOX4, SPDL1, SPRY1, SPTA1, SQSTM1, SRPX2, STMN1, STOML2, SUCO, SWAP70, TAP2, TGFB3, TICAM2, TLR3, TMPRSS2, TMTC2, TREM1, TREM2, TREML4, TREX1, TRIM46, TSPYL2, TTK, TTL, TYRO3, USP14, USP18, UTP3, VCP, WNT5A, WNT9B, YLPM1, ZBP1, ZMPSTE24, ZNF296
Column: NIHMS2045162-supplement-Supplementary_Table_2.xls-GO_MSC-KSvsMSC-KSHVKS_Long-Unnamed_39

Genes (213): ACSM5, ADGRG1, ADTRP, ANK3, ARID1B, ARMCX5-GPRASP2, AURKA, BCCIP, BET1, BID, BPI, BRCA2, BST2, C1QBP, C8A, CAMK4, CAPZB, CARD16, CASP1, CASP3, CCK, CCND1, CCR1, CCR9, CD83, CD9, CDK5R2, CENPE, CENPF, CENPK, CHL1, CHST11, CHST2, CHST4, CRH, CRTAM, CTSC, CTSK, CUL4B, CX3CL1, CXCL10, CXCL12, CYP2C9, DDX10, DDX60, DGKG, DHX36, DLGAP5, DROSHA, EDNRA, EDNRB, EGR1, EMILIN1, EML3, EPHA4, EPHA7, ERBB4, ERCC1, ERLIN1, FBN2, FBP1, FLII, FLT3, FLT4, FUT8, FZD8, GBA1, GDF10, GINS3, GPM6A, GPR68, H3-3A, HAS2, HECW2, HIPK2, HLA-C, HLA-DMA, HLA-DQA2, HLA-F, HLA-G, HPRT1, HSP90AA1, HTT, HYAL2, ICAM1, IFITM1, IFNA1, IGF1, IGFBP5, IL36RN, IL4R, IL6ST, IRAK3, IRF1, ITGB3, ITPKA, KDR, KIAA0319, KITLG, LAMP2, LBP, LCMT1, LDOC1, LGALS3, LIMK1, LOXL3, LPAR1, LRP8, LTBP2, MAP1B, MAP9, MAPKAPK3, MAVS, MBL2, MDK, MFSD2A, MMP14, MRPL24, MYD88, MYO3B, NAP1L5, NDC80, NKX6-1, NLGN2, NLGN4X, NOTCH1, NPC1, NRP1, OAS1, OAS2, ODAM, OR13C4, OR2K2, OR2S2, OR51B5, OR52I1, OR52W1, P2RY4, PAK1, PCDHB6, PDE4B, PDGFD, PDPN, PEPD, PGF, PIK3R2, PLA2G4A, PLA2G5, PLK1, PPP2R1A, PRAP1, PRKAR2B, PRNP, PRPF19, PTN, PYCARD, RAC2, RAD51, RASA1, RBPJ, RET, RHOJ, RIGI, RNF112, RNF125, ROBO1, RPA3, RPS21, RPS6KA5, RRS1, RSPO3, S100A14, SDK2, SEC22B, SEMA3G, SEMA4B, SEMA6D, SHISA7, SIPA1, SIPA1L3, SOCS1, SOX9, SPDL1, SPRED1, SPRY2, STMN1, STX1B, SULT1B1, SYT4, TBX3, TERF2, TFPI, TGFB1, TGM2, TH, TLR1, TMEM106A, TMEM98, TNFAIP6, TNFRSF11A, TNFRSF21, TNFSF18, TOP2A, TREM2, TXK, TYRO3, VAV1, WASHC5, WDHD1, WNT5A, ZBP1, ZDHHC15, ZMPSTE24
Column: NIHMS2045162-supplement-Supplementary_Table_2.xls-GO_MSC-KSvsMSC-KSHVKS_Long-Unnamed_40

Genes (218): AHRR, AIM2, ANK3, APOBEC3G, APP, APRT, ARID1B, AURKB, AZU1, B2M, BATF, BMP4, BPI, BST2, BUB1, C8B, CAMK4, CARD16, CBL, CCL2, CCL20, CCT6A, CD247, CD9, CDC20, CDC27, CDK5R2, CEBPE, CENPF, CHAMP1, CHL1, CHMP3, CHST11, CIB1, CITED1, CKAP2, CLCF1, CLNK, CNTNAP2, CRABP2, CRTAM, CX3CL1, CXCL10, CXCL12, DAND5, DAXX, DCLK1, DGKB, DSG1, DUOXA1, EDNRA, EMP2, EPGN, EPHA7, EPHB2, ERLIN1, ESR1, F11, FAIM2, FBP1, FBXO39, FERMT1, FGF20, FMO1, FOSL1, FRZB, FSD1, GALNT14, GATA2, GINS4, GLI3, GPRASP3, GRPR, GTSE1, H2AX, HIF1A, HLA-C, HLA-F, HLA-G, HPRT1, HSPA5, IBSP, ICAM1, IFITM1, IFNE, ILDR2, IQSEC3, IRF1, ITGA4, ITGA6, ITGB3, KAT2B, KIAA0319, KIF14, KIF2C, KITLG, KMO, KMT2A, LACC1, LARS2, LBP, LGALS3, LIMK1, LPAR1, LRP4, LRP8, LRRK2, LYPD6, MAD2L1, MAD2L2, MAP1A, MAP1B, MAP9, MAPKAPK3, MBTPS1, MCM2, MCM4, MDK, MME, MYPN, NDC80, NDRG4, NDUFS1, NEDD4L, NLGN1, NOP10, NOTCH1, NPTX1, NRP1, OR13C4, OR51B5, OR52N2, OR52W1, OR5AU1, OR9A4, OSR1, PAK2, PARP14, PCDHB13, PCDHGA3, PDE2A, PDE4B, PDGFD, PDK3, PF4, PHLDA2, PIK3R3, PIPOX, PLAUR, PLEKHG4, PLK1, PRKAR2B, PSMB10, PTPRZ1, PYCARD, RAB3B, RAB7B, RAC2, RAD50, RANBP3L, RARG, RASAL3, RBM47, RELB, RET, RFC3, RHOJ, RIMS2, ROBO1, RPL28, S1PR2, SDC4, SEMA6B, SEMA6D, SEMA7A, SERPIND1, SFRP1, SH2B3, SH3GL2, SHOX2, SLC15A3, SLC35B2, SLC39A8, SMARCA4, SOCS1, SOX11, SPHK1, SRPK1, ST6GALNAC4, TBX3, TFPT, TGFB1, TGFB3, TICAM2, TLR3, TLR6, TMEM25, TNFAIP3, TNFAIP6, TNFRSF11A, TNFSF18, TNIP3, TREM1, TREM2, TREX1, TRIM21, TRIM46, TSR3, TTL, TYRO3, UNC13C, UQCC2, WDR36, WNT5A, ZBTB20, ZDHHC15, ZMPSTE24, ZWINT
Column: NIHMS2045162-supplement-Supplementary_Table_2.xls-GO_MSC-KSvsMSC-KSHVKS_Long-Unnamed_41

Genes (203): ABI2, ABRAXAS1, ACOD1, ACSM5, ADGRL3, ADISSP, ADRB2, ANK3, ARRB1, AURKA, B2M, B4GALT7, BAIAP2, BATF, BCL2L1, BLOC1S2, BRCA1, BUB3, C1GALT1C1, CACNG2, CARD16, CASP1, CASP4, CCL2, CCL20, CCR1, CD274, CD47, CD9, CDC20, CDC27, CDCA8, CDK1, CEBPE, CHL1, CITED1, CKLF, CLN3, CRABP2, CRB2, CRHBP, CTSB, CTSC, CTSV, CX3CL1, CXCL12, DCLRE1B, DCN, DDX60, DLGAP5, DOCK8, DPYD, DROSHA, ECSCR, EDA2R, EMILIN1, ENDOG, EP300, EPHB1, EPHB2, ESR1, FANCD2, FCER1G, FLII, G3BP1, GCNT2, GLI3, GNG4, GRIK5, GRN, GTF3A, H2AX, H3-4, HLA-DMA, HLA-F, HNRNPU, HORMAD1, ICAM5, IFI44, IFITM1, IFNA13, IGSF10, IL12A, IL21R, IL31RA, IL36RN, IL4R, INCENP, ITGAM, ITGB3, KCND2, KDR, KIF14, KITLG, LACC1, LAMA1, LBP, LGALS3, LIMK1, LOXL3, LRP4, LRRK2, MAFB, MAP1B, MAP2K6, MAPK3, MBL2, MCM3, MCOLN2, MDK, MID1IP1, MMP14, MRPL23, MSH2, MYBL2, NCOR2, NDC80, NEK2, NKG7, NLGN1, NOTUM, NPM1, NPTX1, NRP1, NTRK2, NUGGC, NUSAP1, OR13C4, OR2C3, OR52N2, OR5P3, OR9A4, ORC6, P2RY2, P2RY8, PARP14, PAX6, PBRM1, PCDH11X, PCDH15, PCDHA7, PDE12, PF4, PLA2G3, PLSCR1, PPARGC1A, PRG2, PRNP, PROS1, PTHLH, PTN, PTPN23, PYCARD, RAB3A, RAB7B, RAB8B, RAD51, RAET1E, RBPJ, RET, RGS2, RHOH, RHOU, RND2, RNF125, ROBO1, ROS1, RP1L1, RPS5, SELENON, SEMA3G, SEMA4B, SEMA6B, SEMA7A, SERTAD2, SH3GL2, SMARCA4, SOX4, SPRED1, SPSB1, STN1, STX1A, STXBP1, STXBP4, SYT4, TAFA3, TAS2R30, TESPA1, TGFB1, TIMP1, TLR3, TMTC4, TNFAIP3, TNIP3, TREM2, TYRO3, UBA6, UTP4, VEGFC, WDR76, WNT5A, ZMIZ1, ZNF365
Column: NIHMS2045162-supplement-Supplementary_Table_2.xls-GO_MSC-KSvsMSC-KSHVKS_Long-Unnamed_42

Genes (209): ACOD1, ACSL5, ADTRP, AIM2, ANXA1, APP, ARHGAP15, ARRB2, ATP8A1, ATRX, AURKB, BARHL1, BCL10, BDKRB1, BMP4, BRCA2, BRCC3, BRINP1, BTN3A2, CACNG2, CAMK4, CCDC85B, CCDC88C, CCL13, CCL2, CCL8, CCNB1, CCT4, CD109, CD96, CDCA8, CDH18, CEBPE, CENPW, CHEK2, CKAP2, CLCF1, CLIC5, CNTNAP1, COL13A1, CRABP2, CRB2, CRHBP, CRTAM, CSF1, CTNNA2, CTSK, CX3CL1, CXCL12, DAPK2, DOCK8, DTX3L, EGR1, EPHA4, EPHB2, ESR1, FCER1G, FCGR3A, FLT4, FPR2, GBA1, GPRASP3, H3-3A, H3C6, H6PD, HFE, HIF1A, HLA-DMA, HLA-G, HSPA5, ICAM1, ID1, IFIH1, IFITM1, IL15, IL6ST, IRAK2, IRAK3, ITGAM, KDR, KIAA0319, KIF11, KIF13B, KIF14, KITLG, KMO, LGALS3, LIMK1, LMOD2, LOXL3, LRP4, LRRK2, LURAP1, LYSET, MAD1L1, MAD2L1, MAFB, MAP1B, MAP2K6, MDGA1, MEF2C, MMP14, MRPL34, MYD88, NBN, NDC80, NDRG4, NECTIN1, NEK2, NGEF, NLGN1, NLGN2, NMI, NOP10, NOVA2, NRP1, NTRK2, NUF2, NUGGC, OR10A4, OR1C1, OR2C3, OR52N2, OR5P3, OTOL1, PAK1, PBRM1, PDGFD, PIGR, PLA2G5, PML, PNP, POU2F2, PRELID1, PRKACA, PRKCB, PRKCG, PRKG1, PRNP, PROX1, PSMG2, PTN, RAC2, RAD50, RBPJ, RESF1, RIMS2, RNASEH2A, RNASEH2B, RNF125, ROBO1, ROBO4, RPE65, RPL27, SAMSN1, SCNN1B, SDK2, SDS, SEMA3D, SEMA3G, SEMA4B, SEMA6B, SEMA7A, SFRP1, SH2B3, SH3BP1, SH3PXD2B, SIX4, SLC39A8, SMARCA4, SOCS1, SOX11, SOX30, SPRY4, SQSTM1, SYT7, TAFA3, TAPBPL, TAS2R1, TBX3, TBX5, TDP1, TEX14, TGFBR3, TIMP4, TLR1, TLR6, TLX2, TMTC4, TNFAIP6, TNFRSF14, TNFRSF21, TNIP3, TNKS, TPX2, TREM2, TRPV2, TTL, TUBG1, TXK, UCHL1, UCP2, UQCC2, UTP11, VSNL1, WASF3, XRCC5, ZDHHC15, ZPR1
Column: NIHMS2045162-supplement-Supplementary_Table_2.xls-GO_MSC-KSvsMSC-KSHVKS_Long-Unnamed_43

Genes (203): ACOD1, AIM2, ALDH1A3, ANAPC15, APOBEC3F, ARHGAP18, ARHGAP24, ARHGEF3, ATP5IF1, ATRX, B3GALNT1, BCL10, BCL2L1, BMP4, BST2, BTNL8, CACNG8, CASK, CASP4, CCK, CCL13, CCL20, CCL8, CCND1, CD109, CD274, CD300H, CDC26, CDCA8, CENPA, CENPE, CENPW, CENPX, CIT, CNTN5, CNTNAP1, CPEB1, CRB2, CRLF2, CRTAM, CTNNA2, CTSC, CUL4B, CX3CL1, CXCL10, CXCL12, CYP26C1, DAPK2, DAXX, DCLK1, DLGAP5, DOCK8, DPYD, DPYSL3, DSEL, DYNC1LI1, EEF2K, EGR2, EIF2AK4, EMB, EMILIN1, EMP2, EPHB1, EPHB2, ERBB4, ESR1, FCER1G, FCGR3A, FCN3, FLT4, FRZB, G3BP1, G6PD, GCLM, GCNT2, GLI3, GPM6A, GRP, GTSE1, H3-3A, HLA-B, HLA-E, HLA-G, HPGD, HYAL4, ICAM1, IFNA1, IGF1, IMP4, INO80D, IQSEC2, IRF1, ITGA4, ITGB3, JAKMIP1, KDR, KLRC3, KMO, KPNB1, LACC1, LPAR1, LRRK2, LTBP1, MAN1A1, MAP2K6, MAP3K5, MAPK10, MCM2, MCM5, MDK, MILR1, MRPL23, MRPS16, MYD88, MYO7A, NCAPG, NCLN, NEDD4L, NLGN1, NLGN2, NRP1, NTRK2, NUF2, NUGGC, OAS1, OAS2, OR10A4, OR10A6, OR1C1, OR2C3, OR2K2, OR4F17, OXCT1, P2RY12, P2RY8, PAK1IP1, PATL2, PCDHA4, PCDHB13, PDE4B, PDPN, PF4, PGF, PKLR, PLA2G2A, POLB, PRDM1, PRG2, PRKCB, PRKCG, PRKG1, PSMB3, PTN, RAB13, RARG, RPE65, RPS18, RPS6KA5, RUVBL2, SDC4, SDCCAG8, SEMA3D, SFRP1, SGO2, SHISA5, SIRT6, SIX4, SKAP1, SLC1A3, SLC35F6, SMARCC1, SOCS1, SOX11, SPHK1, SPI1, STMN1, STX1A, STXBP1, SYNDIG1, SYT7, TAP2, TBCE, TBX5, TGFB1, TGFB3, TICAM2, TIMELESS, TIMP4, TMEM106A, TNFAIP6, TNFSF18, TNIP3, TREM2, TRIM46, TRPV2, TSLP, TYRO3, VEGFC, WNT5A, WNT9B, XRCC2, ZMIZ1, ZWILCH
Column: NIHMS2045162-supplement-Supplementary_Table_2.xls-GO_MSC-KSvsMSC-KSHVKS_Long-Unnamed_44

Genes (197): ADCY1, ADD3, ADTRP, ANAPC15, ANXA1, APOL3, APP, ARHGAP18, AURKA, BAD, BAIAP2, BARHL1, BPI, BRK1, BTN3A1, BTN3A2, BUB1B, C8B, CASP2, CCL13, CCL8, CD300H, CD47, CD83, CD96, CDC20, CDK4, CENPK, CENPO, CHEK2, CHST2, CITED1, CNTN5, CPT1A, CRTAM, CRYBB1, CTSB, CUL3, CXCL12, CXCL2, CYLD, CYP19A1, DBF4, DGKH, DIAPH1, DOCK10, DOCK8, EDNRA, EGR1, EMP2, EPHA4, EPHB2, ERAP1, FANCD2, FBN2, FCER1G, FCN3, FEN1, FLRT3, FLT3, FZD8, GDF15, GLI3, GNG4, GNL3L, GPRASP3, H2AC25, H3-4, HLA-B, HLA-F, HNRNPA2B1, HPGD, HTT, ICAM5, IL17RA, IL1R1, IL27RA, IL6ST, IRAK3, IRF1, ISG15, ITGAM, KAT6B, KDR, KIAA0319, KIF15, KIF5C, KITLG, KMO, LAMB1, LCMT1, LGALS3, LGI3, LIN28A, LOXL3, LRPPRC, MAD2L1, MAFB, MAN1A1, MAP1A, MAP1S, MAP2K6, MBL2, MCM6, MDFI, MDK, MME, MMP14, MRPL34, MTHFD1, MYD88, MYO3B, MYO7A, MYPN, NABP2, NCBP2, NEK6, NGEF, NLGN1, NOP14, NRP1, OR10A4, OR2H2, OR2K2, OR2L13, OR4F17, OR51B5, PDPN, PECAM1, PIK3CB, PIM2, PLAUR, PLPP3, PLSCR1, PPP1CA, PRKCB, PROS1, PTPRZ1, RAC2, RAG1, RARG, RASA1, RBPJ, RECQL4, RELB, RERG, RIGI, RNF125, ROBO1, RPS27L, SDS, SELENOT, SEMA3D, SEMA3G, SEMA4B, SEMA6B, SEMA7A, SERINC5, SH3PXD2B, SHOX2, SIGLEC15, SIPA1, SKAP1, SLC11A2, SLC1A3, SLC25A6, SLC39A8, SMARCAL1, SMARCC1, SNX9, SOCS1, SOX11, SPDYE18, SPRY4, SSX2IP, STX3, STXBP4, SYT4, TFPT, TLR1, TLR6, TMTC2, TNFAIP3, TNFRSF21, TNFSF13B, TNIP3, TREM1, TREM2, TSPAN32, TXK, TYRO3, VAV1, VEGFB, WNT5A, XDH, ZMPSTE24, ZWILCH
Column: NIHMS2045162-supplement-Supplementary_Table_2.xls-GO_MSC-KSvsMSC-KSHVKS_Long-Unnamed_45

Paper: PMC12068558 (part 16 of 19)
